Gene lists read by software from the paper's tables and supplementary files (Rummagene). Names were converted to human gene symbols, whatever the organism studied; row order is not kept.

Genes (506): A2M, ABI3BP, ACAN, ACTA1, ACTA2, ACTB, ACTC1, ACTG1, ACTG2, ACTN1, ACTN4, ACTR3, ADAM10, ADAM9, ADAMTS12, ADAMTS7, ADK, AEBP1, AFP, AGRN, AHCY, AHNAK, AHSG, AKAP12, ALB, ALCAM, ALDOA, ALPL, AMY1B, AMY2A, AMY2B, ANGPT1, ANGPTL4, ANPEP, ANXA1, ANXA2, ANXA5, ANXA6, ANXA7, AP2B1, APLP2, APOB, APOE, APP, ARF1, ARF3, ARPC4, ATP1A1, ATP2B1, ATP2B4, BASP1, BGN, BHMT, BMP1, BSG, BZW1, C1QTNF3, C3, C4A, C5, C6, C7, C8B, CACNA2D1, CALU, CAND1, CAP1, CCBE1, CCDC80, CCN1, CCN2, CCT2, CCT8, CD109, CD151, CD248, CD276, CD44, CD59, CD63, CD81, CD82, CD99, CDC42, CDH11, CDH13, CDH2, CFH, CFI, CFL1, CLEC3B, CLIC1, CLIC4, CLTC, CLTCL1, CLU, CNTN1, COL11A1, COL12A1, COL15A1, COL18A1, COL1A1, COL1A2, COL3A1, COL4A1, COL4A2, COL5A1, COL5A2, COL5A3, COL6A1, COL6A2, COL6A3, COL7A1, COL8A1, COL9A1, COMP, COTL1, CPA4, CPM, CPN1, CRTAP, CSF1, CSPG4, CTNNA1, CTNNA2, CTNNB1, CTNND1, DCN, DES, DIP2B, DKK3, DYNC1H1, EDIL3, EEA1, EEF1A1, EEF1A2, EEF1G, EEF2, EFEMP1, EFEMP2, EHD1, EHD2, EHD4, EIF4A1, EIF4A2, EMILIN1, ENAH, ENO1, ENO3, EPB41L2, EPHA2, EPHB2, EVA1B, EZR, F10, F2, F5, FAT1, FAT4, FBLN1, FBN1, FBN2, FERMT2, FERMT3, FGA, FGB, FLNA, FLNB, FLNC, FLOT1, FLT1, FMNL3, FN1, FSCN1, FSTL1, FTH1, GANAB, GAPDH, GARS1, GC, GDI2, GJA1, GLIPR2, GNA11, GNAI2, GNAI3, GNAQ, GNAS, GNB2, GNB4, GNG12, GOLM1, GPC1, GPI, GREM1, GSN, H2AC12, H2AC14, H2AC20, H2AC25, H2AC6, H2AC7, H2AJ, HAPLN1, HGFAC, HHIP, HMCN1, HMGB2, HRAS, HRNR, HSP90AA1, HSP90AB1, HSP90B1, HSPA1B, HSPA5, HSPA6, HSPA8, HSPB1, HSPG2, HTRA1, IGF2, IGF2R, IGFALS, IGFBP2, IGFBP3, IGFBP7, IGSF8, ITGA1, ITGA2, ITGA3, ITGA4, ITGA5, ITGA7, ITGAV, ITGB1, ITGB3, ITGBL1, ITIH1, ITIH2, ITIH3, KRAS, KRT1, KRT10, KRT2, KRT27, KRT28, KRT9, KTN1, LAMA2, LAMA4, LAMA5, LAMB1, LAMB2, LAMC1, LAMP1, LASP1, LDHA, LDHB, LDLR, LGALS1, LGALS3BP, LIPG, LOXL2, LRP1, LRRC17, LTBP1, LTBP2, LTBP3, LTBP4, LTF, LUM, MAMDC2, MAP4K4, MAPRE2, MARCKS, MASP1, MCAM, MDK, MEGF10, MFAP2, MFGE8, MME, MMP14, MMP2, MPZL1, MRC2, MSN, MST1, MVB12B, MVP, MYH10, MYH11, MYH9, MYO1C, MYOF, NECTIN2, NID1, NID2, NME1, NME2, NOTCH1, NOTCH2, NPM1, NRAS, NRP1, NRP2, NT5E, NUCLEOLIN, OLFML3, P3H1, P4HA1, P4HB, PACSIN2, PAPPA, PARK7, PCBP1, PCBP2, PCBP3, PCMT1, PCOLCE, PDCD6IP, PDGFRB, PFN1, PGAM1, PGAM2, PGAM4, PGK1, PGK2, PKM, PLAT, PLAUR, PLEC, PLEK, PLG, PLOD1, PLOD2, PLSCR3, PLTP, PLXNA1, PLXNB2, POSTN, POTEE, PPIA, PPIAL4A, PPIB, PRDX1, PRDX6, PREP, PRG4, PRSS23, PSAP, PSMA5, PTGES3, PTGFRN, PTK7, PTPRF, PTX3, PXDN, PYGL, QSOX1, RAB10, RAB11A, RAB11B, RAB1A, RAB5C, RAB7A, RAC1, RAC3, RAN, RAP2A, RAP2B, RAP2C, RBP4, RCN1, RCN3, RDX, RELN, RFTN1, RHOG, RPL15, RPL18, RPL21, RPL22, RPL26, RPL26L1, RPL28, RPL29, RPL3, RPL31, RPL34, RPL35A, RPL4, RPL6, RPL7, RPL7A, RPLP0, RPS16, RPS18, RPS23, RPS26, RPS27A, RPS3A, RPS4X, RPS6, RPS8, RPSA, RRAS, RRAS2, RRBP1, RSU1, SCUBE3, SDC4, SDCBP, SERPINA7, SERPINC1, SERPIND1, SERPINE1, SERPINE2, SERPINF1, SET, SETSIP, SFRP1, SH3BGRL3, SLC16A3, SLC1A4, SLC1A5, SLC2A1, SLC38A2, SLC39A10, SLC3A2, SLC44A1, SLC44A2, SLC7A1, SLC7A5, SLIT2, SPARC, SPOCK1, SPTAN1, SPTBN1, SRGAP2, SRGN, SRPX, SSC5D, ST13, STC2, STOM, SULF1, SVEP1, TAGLN, TAGLN2, TENM2, TENM3, TFPI, TFRC, TGFB1, TGFBI, THBS1, THBS2, THBS4, THY1, TIMP1, TIMP2, TLL2, TLN1, TLN2, TNC, TNXB, TPI1, TSG101, TSPAN14, TSPAN4, TSPAN9, TTYH3, TUBA1A, TUBA3C, TUBA3E, TUBA4A, TUBB, TUBB1, TUBB4A, TUBB4B, TXN, UBA52, UBB, UBC, UGP2, VASP, VCAN, VCL, VCP, VGF, VIM, VPS37B, VTN, VWF, WDR1, WNT5A, XRCC6, XYLT1, XYLT2, YWHAB, YWHAG, YWHAH, YWHAQ, YWHAZ, ZYX
Column: 13287_2026_5215_MOESM2_ESM.xlsx-Results-Gene_Symbol

Paper: PMC13813571
